Paper: PMC8198027
Source: Rummagene, which extracts columns of genes from supplementary tables. Genes are given as human symbols even where the study used another organism, and not in the table's order.

Column: ijms-22-05594.nxml--Symbol; ijms-22-05594.nxml--Gene
Caption: and unaffected family members. PCR was performed in BioRad PCR machines with specific primers (**Table 4**)  Primers for sanger sequencingATP2B4CTSDKBTBD13OR52L1OR56A5PRF1
Genes (6): PRF1 OR56A5 ATP2B4 KBTBD13 OR52L1 CTSD
